Paper: PMC5748209 (part 1 of 2)
Source: Rummagene, which extracts columns of genes from supplementary tables. Genes are given as human symbols even where the study used another organism, and not in the table's order.

Column: pnas.1714877115.sd05.xlsx-A_All-breast-gene
Caption: 0.8% (166) were identified in two or more additional cancer types (Fig. 2C and **Dataset S5A**)
Genes (1180): TBPL1, RAD21, RLF, STIL, BEND3, ADAM33, CYFIP2, MAP7D3, NCAPG, ZNF75D, MAGI3, RNASEH1, TNFRSF21, ASAP1, INCENP, LRP2BP, YIPF5, RFC4, EXOSC4, CCDC18, BDP1, RBM15, CCT7, PCM1, XPO5, RPS27L, WFS1, EDA2R, SMIM7, FLRT3, WBP1L, PTTG1IP, DTL, ACTR3, PREX2, DHRS12, AHCYL2, TBC1D22B, ZNF438, BNIP3L, NSA2, ATAD2, IL12RB1, CELF6, CHRNA5, PTPRN2, TRMT9B, VCAM1, LRRC8D, CEP55, DHX38, DVL2, PLCH1, ATP5PB, CTNNBIP1, EARS2, CUL9, UBE2J1, CDC6, IPO11, BUB1, NOLC1, TRIM8, SLC4A8, FCGR1A, PPAT, NXPH4, NOP58, CCNG1, PIMREG, F11R, WDR5, TPD52L2, DCP2, YRDC, MCM10, ARRB2, RRM2, MID1, RIBC2, TXNDC12, TET3, MYO5C, METTL1, SLC25A10, TRIM3, WDR43, ECE2, TAP2, TMEM98, SLC35E4, GMPS, AUP1, FOXM1, GPIHBP1, TAB3, NDC1, GPR108, TTK, TMEM158, BIRC5, DTX3, GALNS, ESD, SLC15A2, MTPAP, PSMC1, EPCAM, SETBP1, LRRC40, KIF13B, NUTF2, KLHL3, PPP2R3A, PLK1, MYC, RAMP1, ZNF875, ZNF619, HHAT, SUV39H2, DNMT3A, TCTA, LIMD2, FIGNL1, PABPC3, GADD45G, DDOST, KDELR2, EXO1, COCH, TUT4, LYRM7, DFFA, ZNF799, TOB1, TROAP, LYSMD3, REPS1, TRAPPC3, TENT2, EIF2B3, PLOD3, ALG3, PSRC1, SLC22A5, ESR1, EIF2AK2, TFAP4, HDAC2, DGLUCY, RPS19, DOK7, E2F3, EXOC6, KTI12, ALG1, CD86, DPH2, PTPN13, CDCA2, LTF, GNMT, MCM5, SPINDOC, SINHCAF, MDC1, BYSL, HCCS, B4GALNT1, CYB561D2, INTS9, PPIP5K2, PSPH, SLC25A20, SFPQ, NAT9, DDX11, MORC2, MCM6, RBM17, ANLN, SNX2, MRPL36, LNX2, CCDC138, MRPS30, JOSD1, MSRA, POLQ, HSPE1, LSM14A, ECT2, SHLD2, CDC14B, PRC1, WDR76, KDM1A, PDCD11, RECQL4, MED8, CA12, SMIM15, YBX1, MTUS1, PSMD7, CD1C, ACER2, ASAH1, BIN2, PIGN, IMPA2, LCLAT1, PCSK5, VPS39, ZNF407, RALA, STARD10, RIPK2, ARHGEF3, RHBDL1, PLOD1, B4GALT2, ZNF236, LSM10, CDCA8, CSAD, UBXN2A, TCF7L1, PSAT1, KIF1B, PAK1IP1, UTP11, MRPL13, PABPC4, TRAF5, MAST4, CP, GTF3C2, MTREX, IMPDH1, FIRRM, CREB3L1, YPEL3, CDCA5, WDR62, EFNA4, SIKE1, DR1, PHGDH, CABLES2, RPP25, SLC7A6OS, RTL5, SGO2, RHOBTB2, CBS, DERA, CHURC1, CORO6, NABP1, SPC25, APPL1, TBC1D12, HTRA1, ATOH8, XPOT, ATP11B, KIFC1, SPC24, MTBP, CBX2, WDR7, TRAIP, TBC1D31, RHOB, RCOR2, ZNF518B, PHYHD1, MSH2, RAD54B, PPRC1, YEATS2, UBE2C, SCLT1, MACIR, AP3B1, ARV1, EPN2, TAF4, USP1, SCGB1D2, AKIRIN1, SLIT3, CORO1C, BCAP29, MARCKSL1, RPS10, HCK, NOC2L, IKBKB, SLC30A5, BCL2, TCF19, NASP, TLE3, MAP7D1, UFM1, SEPHS1, E2F4, EIF4E3, POLR1B, DSCC1, TOMM40, TOMM22, SCAMP4, CSRNP1, CPEB3, CYRIB, CCNG2, SKP1, FANCB, BFSP1, MELK, GATAD2A, FANCG, WDR77, ABRACL, EME1, GLUD1, SLC25A32, MSX2, HES6, MMP1, SLC25A5, YARS1, BCAS1, MAF1, FDXR, SLC29A4, DDB2, HJURP, SPAG5, KPNA2, CTPS1, LRP8, CYB5R3, PUS1, CENPE, FBXO3, RAC3, GNPNAT1, GINS4, NRDC, RNF122, STK38, FAM185A, CKAP2L, RIPK3, PXMP4, TMEM229B, SUV39H1, GNL2, KCNF1, TMEM39B, CCDC77, MCCC2, FEN1, KLF2, PLAAT1, UQCC1, SDHB, PLPP6, XRCC2, C20orf96, RUMY1, NMB, DHRS3, FNTA, SKIC3, MTX3, WDR55, SLC25A39, RTKN, SLC38A9, MLH1, ILF2, ZFP62, AUNIP, GRPEL2, KCMF1, NOL10, NHSL1, ADPRS, CBX7, PLEKHG4B, MSH6, CGGBP1, RNASE4, UBAP2, ARHGAP8, KIF23, PSMA5, CDC7, CXCL14, CENPN, DONSON, NUDT18, RPIA, RMND5B, BTRC, TMF1, FGFR4, MIER3, USB1, DNTTIP2, RILPL2, CCNQ, SUPT5H, HSPD1, SASS6, PLA2G7, GDF15, MRPL12, BET1L, KIF14, SPTBN4, UBE2V2, CXCL11, DENND6A, SMARCA2, ZFYVE28, COQ3, TOP2A, ADCY6, GRSF1, MDGA1, NICN1, EMC1, CRELD1, ERBIN, TIGD2, SMC2, SFXN2, HROB, ARPC1B, CUL2, GDI2, FAF1, PTGR3, SSU72, GSTM2, TOPBP1, IQSEC1, IK, SMOX, LPXN, DLC1, IRS2, LRRFIP1, KCTD6, ZDHHC9, SRPRB, BOP1, PWWP2A, SH3BP1, CES2, BANP, RHBDF2, BEX4, TMEM147, MTARC2, CDC123, NUP93, UPF2, AARS1, PABPC1, C9orf152, SERPINA5, GNG5, CTDSP1, FCER1A, ATRX, XPC, CSNK1G3, FCHO2, CDC25A, CTU2, LIN7A, DEDD, GMNN, TMEM116, POLR2D, SESN1, STAT1, HPCAL1, PDCD2L, PRPF38A, PGM5, PGAM5, PDHB, DNAJC11, CHAF1B, SSBP2, MTHFD1L, GINS1, TLR1, EML4, RANBP1, HEMK1, CISH, BRI3, TEX30, ABHD11, PRKAR2B, AURKA, TTC4, RCC2, NCAPD2, SGO1, RPN1, MAD2L2, TSPAN13, SZRD1, SPATA18, CNN3, EPHX2, PYCR1, QDPR, AGGF1, SNX33, BAG2, FADS3, GFM2, CEP120, SIRT3, CCNE2, GPR155, CMTM7, CXCL10, DCLRE1B, PER1, EEF1G, XPO1, ZSWIM7, ANKRA2, NUP62, LYAR, CHORDC1, CRBN, CENPF, EMC3, CENPO, MUC1, QRICH1, MAPDA, NEIL1, CTC1, MAD2L1, MTF2, HSPBAP1, THAP12, GIN1, FYTTD1, STK3, MTFR1, TIMM10B, SPSB1, GPT2, GHDC, LIPG, ADD1, RTN2, ANKMY2, DOC2A, ATP1A2, PIGB, CEP44, GINS3, SPDEF, NUP205, CCDC125, TFF3, DNMT3B, HSPA14, NOP2, VPS13A, CCHCR1, BRD8, RAD17, SLC52A2, MAT2B, PER2, FUOM, WDHD1, TRIM66, FMO5, MCRIP1, ELP3, MCM2, IDI2, ABTB2, ITGB2, SERBP1, HASPIN, ZNF563, C19orf47, B3GNT8, SERPINH1, FASTKD4, CYB5D2, PRKCI, TCP1, CSNK2A2, FOXN2, PACC1, USP13, REEP5, FOSL1, NUDT3, DCAF13, PPP1R8, DLGAP5, DCLRE1C, NAA50, SVBP, ATP9B, APOBEC3B, CCT5, TRIM23, TXNDC15, MAN2C1, ZDHHC18, SDC1, NEK4, SEC61G, LILRB4, PUS7, WDR3, MCC, INSYN2A, MYCL, GEN1, AFF3, CDC20, GAMT, ABHD14B, ELP6, NUP155, BTG2, SLU7, SNRPC, MBLAC2, AMER1, ABI1, PNO1, PEDS1, FBLN7, RUVBL1, CDC45, PSMD11, MR1, CTTNBP2NL, CAMK2B, MDM2, N4BP3, MTRF1, ARPC5, IQGAP3, C1orf174, GTF2F1, MRPS27, CIP2A, CCDC159, TMEM181, KIF18A, CAPZA1, NUF2, SF3B3, FAM174B, WHAMM, VAMP2, SENP5, IFNGR1, ATXN7L2, RAD54L, CMBL, ZNF33A, SUPV3L1, ERO1B, DHX58, COL4A6, NAT1, TRPM4, CSDE1, SPRED2, PDSS1, STEAP2, DCAF4, LIPE, RAB2A, ALDH9A1, KIF18B, CEP78, INTU, ST3GAL6, PLK4, PPARD, MEX3A, FBXO5, TLR9, TMEM41B, MRPL37, CAPN8, LILRB1, PITHD1, DDX18, PPIE, PLEKHM2, ASF1B, DIS3L2, PRR11, E2F2, NUDT13, TTF2, MATR3, PDK4, PRR7, TOMM34, MSH3, MTA2, CCR1, TGFBR3, SMYD4, FAXDC2, CDKN1A, YKT6, TAF5, CHAF1A, UQCRH, FAM184A, HSP90AA1, E2F1, KIF20B, UMPS, MTERF4, NUDT5, PLCG2, TMEM50B, DKC1, CMPK1, SLC2A5, RGS19, ATAD3A, VPS36, GTF2IRD2, RPS16, GALNT16, HS3ST1, VILL, HOXC13, CENPM, ADGRG1, TARDBP, PRMT1, CENPI, HDIP1, KCNE4, TRIT1, ODR4, GPX7, TLE1, CRYAB, PSMD3, MCM8, BRIP1, NCAPG2, TEX10, SKA3, FRAT1, NCAPH, PNRC2, SEPTIN3, TNS2, ABCD3, PES1, IFITM2, FBXL5, GNB4, FAF2, UCK2, KIN, CCNK, ARL6IP1, AHSA1, FOXP1, AMPD2, EMC8, GPRC5C, ARPC2, PHF19, TMEM123, PGD, CCDC71, PLEKHO1, FHIP1B, DHCR7, MLF1, SLC2A6, SP1, SIL1, HNRNPH3, MYO10, CCAR2, TAF4B, ABAT, MACROD2, TNFRSF10C, DLG2, MRTO4, CDK6, NUCB2, MLPH, ZBTB5, MRGBP, PHOSPHO2, CENPA, KIAA1143, PSME4, DEPDC1, RABL3, KIF4A, TTL, HNRNPUL1, KLHL41, MAOA, GPX8, CHST10, TBC1D7, CCNE1, PARP3, KCNJ11, PRRC2A, GTPBP4, GPSM2, ESPL1, ZW10, RASGEF1B, PTK7, CENPL, CHEK2, ADAMTSL5, DNAJC9, ERCC6L, PLTP, OIP5, NOP53, ZSWIM6, PLA2G15, RPP38, ATOSA, RAPGEF3, SLC49A3, PNPLA7, NDC80, TBC1D5, TREM1, C5AR2, PERP, MED7, SCYL1, TASOR, CERT1, NME1, DBF4, FANCC, FH, NPM3, STK38L, MED30, B3GALT4, KIF2C, SLC44A4, PTPRB, TSPO, PCDH1, SRM, TPX2, KLHDC9, DUSP4, UBXN8, RBPMS, TUBB3, LIN37, PUF60, DSN1, PAICS, C1QC, TICRR, ZBTB10, PPIL1, SKP2, MCM3, ZNF780A, HELLS, EFNA3, RAP2B, MRPL15, FBH1, TEX264, RRP12, TRIP13, GTSE1, RRM2B, HPSE, TNKS2, EPB41L4A, DKK1, NDUFB9, LETM2, PRIM1, PGK1, ARHGAP30, CSK, CCNB2, C8orf76, HACL1, PIR, DDIAS, N4BP2L2, CSE1L, DMXL1, PLEKHG2, CHD1, ZNF24, PLSCR4, CLTCL1, SHROOM3, LRFN1, C1QA, LPAR6, SYTL5, TTYH3, RUMY2, PLAG1, CCT3, PSMD12, SMCO4, MASTL, CST3, AGO3, SLC25A33, LRRC49, DRC9, HDGF, STRAP, ENAH, P4HA1, SUCLG2, PLAUR, RNASEL, KCNMB3, RAB6B, SACK1D, RBL1, IFRD1, IMPA1, DFFB, TMEM161B, ZFYVE16, TCTN3, TOP1MT, FBXW11, PILRA, NONO, DSC2, SHCBP1, UBXN10, BICDL1, ACOX2, DNMT1, MYBL2, CLCN5, MLLT11, HEATR1, NOSTRIN, DDX27, LYPLA2, FBXL17, IP6K1, PPIH, BTF3, FCRLB, KIAA1328, SLC25A35, BTNL9, PVR, UBA2, CLSPN, RPL39L, CNTD1, C1orf159, CHML, USP6NL, KIF15, FAM13B, GPBP1, TMEM208, OTX1, SLC1A5, EZH2, DEK, CEP85, TYRO3, COA8, ARHGAP11A, FBXO38, TMEM132A, RTL8C, ZNF146, USP33, RASAL1, ME1, KDM3B, HSD17B4, SAP30L, KLHDC1, ABHD2, NOXA1, SLC35A4, CDKN2A, HSF1, RAD51, SLC3A2, KANSL1L, MFN1, KIF3B, HENMT1, INPP4B, ZNF367, UBE2E3, GNAI3, AKIP1, UQCRHL, USP19, C1orf52, PLEK, EBNA1BP2, IMP4, UHRF1, EIF3E, RNF103, ARSD, AK2, SLC35E3, MMS22L, MCM7, PNPT1, CCT4, YWHAG, ORC1, FOS, SF3A3, TADA2B, CHEK1, ZNF22, MOAP1, SMNDC1, ZFYVE27, CYP4V2, BEND6, GOLGA1, ARHGEF39, AZI2, RAD51AP1, INPP1, BUB1B, MRPL3, NEK2, PEX11G, RAB31, B3GNT5, PHLDA3, TPCN1, IGF2BP2, FBL, MAGOH, PSMB2, PIK3AP1, SCG2, PCBD2, C5orf34, CPEB2, TIMM50, LMF1, RUMY4, STK40, TMEFF1, ANXA11, SLC27A1, HOMER3, PDIK1L, TNFSF12, CBR4, E2F8, DHRS7, MAT2A, SH3RF2, IBSP, PTDSS1, ELOA, PARVB, UTP15, TRMT61A, NKTR, TTC13, L1CAM, HPDL, RPH3AL, BCLAF3, MAP3K1, NRBF2, BCAS2, ELF2, CMYA5, FBXW4, PICALM, KIAA2013, BEND5, CCDC86, DEPDC1B, RCBTB2, DHRS4, DOCK7, ASPM, NRDE2, SOX4, TARS1, CRY2, PPP1R14B, POLR2F, KIF20A, PDIA4, ACTR8, HPRT1, SNAPC1, XK, HSP90AB1, THOC5, RNF14, GPC2, WDR53, FBXO45, DENND2D, OGA, DELE1, ARMCX1, SPG21, PARS2, NCOA4, MTAP, BTF3L4, MIIP, AP1B1, KLC3, STMN1, IL20RA, ERI3, PPWD1, PHC2, FLAD1, PRIM2, ACO1, YTHDC2, DCP1A, R3HCC1, FAM111B, KLHL36, MCM4, CDR2L

Column: pnas.1714877115.sd05.xlsx-A_All-breast-altered_gene; pnas.1714877115.sd05.xlsx-C_Pan-cancer-altered_gene
Caption: 0.8% (166) were identified in two or more additional cancer types (Fig. 2C and **Dataset S5A**)
Genes (6): ERBB2, TP53, RB1, MYC, PIK3CA, PTEN

Column: pnas.1714877115.sd05.xlsx-B_Subtype-independent-gene
Caption: 0.8% (166) were identified in two or more additional cancer types (Fig. 2C and **Dataset S5A**)
Genes (44): TNFRSF10C, PABPC1, CCNG1, TLR9, MDM2, ASAH1, UBE2V2, MRPL13, IRS2, BYSL, DELE1, LTF, INSYN2A, RPS27L, PAICS, CDC20, INPP1, PDSS1, NCAPG, MYBL2, EPHX2, BNIP3L, PABPC3, CDKN1A, SLC15A2, XPC, HES6, MRPL15, GTPBP4, DKC1, PPAT, AURKA, MSRA, MR1, MTARC2, KCNMB3, ANKRA2, DDB2, HSPD1, EDA2R, HSP90AB1, PCBD2, CYB5D2, EIF3E

Column: pnas.1714877115.sd05.xlsx-C_Pan-cancer-gene
Caption: 0.8% (166) were identified in two or more additional cancer types (Fig. 2C and **Dataset S5A**)
Genes (1318): PER2, WDR43, PHLDA3, RAD51AP1, NOP14, PSRC1, CEP85, WDR53, CDKN2C, ZNF655, WDHD1, RPL7L1, CYB561D2, MRPL12, REPS1, PKMYT1, CCHCR1, SYNCRIP, ZNF232, NCAPD2, HAUS5, DDX49, ESS2, EIF5AL1, PURA, SPDL1, POP7, SPAG5, TTC4, HELLS, TOLLIP, CENPM, TBPL1, TNKS2, STN1, VARS1, VPS39, PDSS1, UTRN, ARHGAP11A, ADAM17, ANLN, TPD52L2, TMEM161B, RNF103, RUMY1, PPAN, DNMT3A, MCM4, EIF4B, VWA5A, BANF1, THSD1, MINPP1, FMOD, SH3RF2, RAC3, CHIC1, XPO6, RAD51, IARS1, CLSPN, RND1, HMGB2, RHBDF2, ANKHD1-EIF4EBP3, PA2G4, QDPR, DKC1, MND1, AHCYL2, ITPR1, PCLAF, GTSE1, UBE2E2, TTYH3, DPH2, LASP1, ZNF18, ZMYND19, TBCCD1, CCNDBP1, EPCAM, CABLES2, YTHDF1, POLR1B, GTF2IRD2B, CCNK, MTREX, MED30, NIP7, PTPN13, EPB41L4A, NLGN3, SCML2, NPM3, USP47, SAMD4B, HSPE1, C1orf174, PIR, ME1, E2F2, KLHL3, PTGR3, ATAD3B, TIMM10B, SLC67A2, ZW10, GEN1, MBLAC2, RFC4, MEX3D, FBXO3, CDKN2A, HTATSF1, RAMP3, CCNE1, MTPAP, PSMC3IP, ARHGEF3, MTUS1, NOP58, TAF4, DIAPH3, NME2, ZNF214, EME1, CUL9, HES6, TOP2A, PPP1R14B, PGK1, ANKRD27, KLHDC1, NASP, RCC1, PSMA6, PSMD2, KNTC1, DACH1, UHRF1, STARD5, ESPL1, CHCHD7, APOE, PHB1, MTARC2, BORCS7, ATP9B, GMPS, ABCF1, OIP5, ZNF74, ZNF763, TBC1D31, CHAF1B, INTS8, ERI3, ATOSA, ZPR1, ZNF367, PSAT1, E2F3, TAF4B, PES1, SFPQ, GPRASP1, MADD, CGGBP1, BIRC5, CROT, PABPC4, PVR, DNA2, RTL8A, RTN2, FBXL17, CST3, CHAF1A, SPC25, DBR1, POLE2, DUS1L, STARD3, MINDY1, WDR75, RLF, VAV3, SPC24, WBP1L, ADISSP, THG1L, XPC, FBXO38, CFL1, TK2, PSMD12, DNMT1, PHGDH, ZNF564, SKP2, FANCB, HPDL, ACADSB, USB1, TXNDC15, UBE2S, DDB2, PRC1, NUSAP1, YRDC, CIP2A, SHROOM1, TCF3, ELOA, MTHFD2, MAD2L1, KTI12, TMEM39B, PIGN, SLC30A5, TCEAL3, PRICKLE2, IL33, ZBED1, C1orf52, ARSD, AFF3, TMEM9B, PTDSS1, CLTCL1, APOBEC3B, BEND3, CPSF1, MRPS27, CCNB2, MDC1, PDCD5, VDAC1, FCHO2, PCM1, GPSM2, ZNF146, GART, KIAA2013, CCT3, CCNG1, FANK1, ARID4A, WDR3, MRPL3, TRAIP, METTL15, GDF15, CKS1B, SMC4, RFC5, SMG6, FANCI, RPS21, B3GNT9, CSE1L, NGDN, PTK2B, GPD1L, NUP62, CYB5D2, PDCD2L, ZBTB7A, IWS1, SAC3D1, DDX21, HFE, RRP12, HAUS8, LNX2, BDP1, WHAMM, ACAT2, TOB1, TIGD1, PGM5, ESRRG, LCLAT1, DNAJC27, GTF3C2, LYPLA1, PRSS53, TOP1MT, TRIT1, ASAH1, BTD, RCBTB2, EXO1, GNL2, CISH, MIER3, GINS1, MYC, SLC29A4, MAP7D1, GNB1L, ORC6, PFDN4, SACK1D, C1QTNF7, CPSF3, SNTB1, RRP9, FSCN1, ALDH9A1, ALG10B, CMSS1, MYO5C, DDX10, FDXR, NUDT5, SLC3A2, ASF1B, NDC80, SMG5, MAST4, GTF2IRD2, NOSTRIN, SZRD1, KHSRP, RANBP1, SERBP1, H2AZ1, IPO9, NRIP2, CAPS2, EZH2, F11R, MOCS2, CBR4, LRRFIP1, NKRF, GLO1, ABHD14B, CTU2, RPN1, MRTO4, MICU3, IRS2, CDT1, SEH1L, KRT222, CCDC137, CIRBP, BID, LYRM7, SLC25A19, PRKAR1A, ZNF598, ZBTB4, CSNK1G3, QSOX2, E2F4, E2F7, BBS4, ZNF518B, KPNA2, FOXM1, AIRIM, FBH1, CTSV, LRFN4, NHLRC4, FARSB, ZNF658, MAOA, CCAR2, CTPS1, CCT2, NICN1, CTU1, PRKDC, APH1B, CDKN3, UBE2C, LSM2, PCNA, XRCC2, UBE2V2, AARS1, FANCA, TIMELESS, SIAE, JOSD1, JPT1, PRIM1, TET3, EIF2B3, KIF20A, HJURP, DUSP4, CCDC18, ACER2, PSMB2, ASNS, SNX1, DGKA, NATD1, YARS1, ZFP2, MSH3, PNO1, CEP70, BMERB1, CPTP, CPEB4, FAAH2, LYAR, GIN1, TMEM68, GINS3, TBC1D12, SNRPD3, FAM114A2, INTS7, CEP120, DEPDC1B, PDAP1, DNMT3B, DCTN4, TMEM229B, ATAD2, DCLRE1B, SLC25A1, CDH24, MCM10, PSMB5, MCM3, CHMP7, SLC22A4, DMTN, ISCU, LETMD1, FBXO45, ASB8, B3GNT8, MANSC1, DEPDC1, ACACB, CENPO, CENPN, DFFA, RPIA, AGGF1, XPO1, NONO, DBF4, RRP1, MTRF1, CBX2, CPEB3, RNF141, CCNA2, C1RL, SLC25A20, GINS4, ZNF429, MRPS28, PWP2, NIPSNAP1, POLR2F, ZWINT, TIMCC, UPF3B, FAM13B, MRPL37, CCT4, DNAJC28, PRDX1, MAF1, IGIP, TXNDC12, CRY2, RBM28, C5orf34, YEATS2, SMIM15, MEMO1, CENPI, DCAF13, PRIM2, MCM7, LDB2, CENPL, CEP89, NSMCE2, ATRX, ENY2, NME1, RBM17, PDHB, KIF18B, EIF2S2, NISCH, RNF217, GTPBP4, RPUSD1, GNPNAT1, ORAI3, HSF1, CALCOCO1, HENMT1, ARHGAP11B, ABCE1, PCCA, GNL3, CAD, NFXL1, VPS18, CDC45, CKAP2L, ZNF596, DELE1, FAAH, GAR1, RAD54L, RBM15, SRM, ALYREF, KIF14, CHAC2, LYSMD3, SEPTIN3, RCOR2, BRD7, CELF6, PARPBP, ERMAP, MSH5, SLC24A1, LRRC49, RAN, GPR19, CDC34, AGO3, PHAX, PTTG1, PABPC3, YDJC, NHLRC3, RPH3AL, MCM6, MIF, RAD54B, CCDC71, ARHGAP1, LSM14B, SAP30L, P2RY6, COLGALT1, MAN2B2, AURKA, ASAP1, UBXN10, NOL7, WDR74, COX7A1, UBAP2, ARHGEF39, SKA3, SUV39H1, SGO1, GLCE, CTR9, NFKBIB, MORC2, CPEB2, TP63, MOGS, TMEM147, RNF26, FUCA1, NEIL3, CTNNA1, EXOSC2, RPS20, CERT1, GNAI3, TP53BP1, SARAF, RIPK2, AK2, POLR2D, DHX34, FKBP4, EXOSC4, ZCCHC10, TRIM65, SYTL1, CYP20A1, RIOK1, IMPA1, MICAL3, SLC25A33, SPG11, SESN1, SLC17A9, TENT4A, LSG1, DHCR7, AUNIP, CRYAB, IQGAP3, PAICS, EIF5A, FBL, INPP4B, IMPA2, MMAA, EIF4A3, THOC5, CCDC77, PPP2R2A, ERCC6L, PPM1G, HGSNAT, TYMS, TRIM35, MLPH, IRAK1, SACM1L, C7, UBL3, KIF4A, NRBP1, SCNM1, NUDT3, GATA3, MTFR2, PSME4, ECT2, LMBRD1, SNRPG, CKS2, PBK, KIF20B, TICRR, MTSS1, SHLD2, PPP2R3A, SMC6, RANGAP1, BNIP3L, TRIP13, TRIM8, MCM5, AASS, USP1, DPH7, TRIM68, MAD2L2, CENPQ, DLGAP5, MLLT11, CDC6, USP39, C8orf58, CDCA8, TMED7, HROB, UBXN2A, RPS27L, NTMT1, CDR2L, PSMC2, TMEM52, CTSO, SHCBP1, SEPHS1, CCT6A, STK3, SUPT5H, CENPF, PPAT, TIPIN, SANBR, ECE2, PPIE, MTMR10, ACOT7, RCC2, CBS, JHY, COQ3, PACC1, SENP5, LRRC27, STARD13, B3GALT4, SAMD1, PARP16, MSANTD3, IL20RA, USP13, SLC22A5, RCL1, RTL8C, NRDC, EML4, ZBTB10, PWWP2A, MTMR9, RBM5, ENO1, YBX1, CEP78, DAZAP1, NUMBL, AATF, ILF2, NAT1, UBE2T, NOP56, PLCD4, NUDT12, HHAT, MRPL36, P4HA1, INCENP, GMNN, RASEF, TRAP1, TRMT61A, SSRP1, CHST14, HSPA14, SNRPA1, UCHL5, POLA2, R3HCC1, EDA2R, ZFYVE28, ENTPD4, DCAF4, UCK2, KCND3, DCP2, TFDP1, AMPD2, KIF11, PRDM5, PSMD7, MCPH1, LRP2BP, PYCR1, TMEM132A, BRIX1, WDR46, MTCH1, PHF19, RAB2A, LMNB1, CDKN1A, SACK1E, PUF60, SSB, FANCC, ATAD5, ZNF516, GRSF1, TTK, ACTR8, VAMP2, POLR3G, EIF4EBP1, CFAP20DC, MED8, CBX7, C5orf15, CYP4V2, CNOT8, SLC27A1, PLK1, PFN2, STAM2, RTKN, SLC52A2, TACC3, SMAP1, TTC13, BOP1, NUP155, FYRD1, SMYD5, APC, NELFCD, JMJD7-PLA2G4B, KBTBD4, SRPRB, SREK1IP1, TRMT1, SNED1, SINHCAF, HEMK1, TEAD4, GLS2, MTHFD1L, NCAPG2, NOP2, ZFYVE27, TCTN3, PPIAL4C, PHYHIP, MFSD2B, TCOF1, MPPE1, EPOP, KIF23, BUB1B, YPEL3, TEX10, KIF1B, NOL10, MAT2B, PRR7, RTL5, TOP3B, CCDC124, TENT2, E2F1, TUBB3, MYO19, CHCHD4, FEN1, SLC7A6OS, SNX13, TONSL, ACTR3, IMP4, NSUN2, RUMY4, BPNT2, SMARCB1, IMPDH1, LBR, DSCC1, CDC25C, SPINDOC, RBPMS, TARS1, PCYOX1L, COMMD7, CARF, HEMK2, RUMY2, HMCES, C21orf58, SLC25A39, EXOC6, KGD4, CHCHD3, ADD1, SSU72, PRELID3A, ZNF396, FASTKD4, ZBTB7C, PSMB7, POLR3GL, SCARB1, ZC3H15, SUCLG2, GNB5, MAP2K4, PPIL1, N4BP2L2, TUBB, FAM111B, TOPBP1, RORC, ZNF219, RHOBTB2, VAC14, NUF2, MTFR1, TK1, INPP1, ARHGAP8, CDCA3, NOC2L, E2F8, RFC2, TTL, MCC, CDCA4, ARV1, DMXL1, TMEFF1, COX7C, RUVBL1, IFRD1, MTERF4, SOWAHA, TCEA1, HSP90AB1, INTS13, WDR7, CDC25A, PRPF3, XYLB, XPO5, CCNB1, PDXP, RAB5IF, ORC1, ARMC1, PSMC4, DAP3, NSMAF, FIRRM, EBNA1BP2, DDIAS, UBE2E3, FHIP1B, YWHAQ, ATP6V0B, SUPV3L1, DTX3, MTHFD1, UFM1, YTHDF3, WDR5, DEK, MED7, CENPE, NUP93, BANP, TOMM40, SUV39H2, MAGOH, SLC46A3, ACAA1, PHF5A, DDX27, TMBIM6, CDK2, CDCA2, TEDC2, FBXO5, NRM, ADAMTSL5, LRPPRC, SORBS3, ST6GALNAC2, POLQ, TRIM23, MEX3A, BRIP1, ASPM, UBA2, C5orf24, PFDN2, SPATA6L, PPIF, CEP55, PSMA7, KCMF1, PLOD1, CHORDC1, PTRH2, LRRC8D, TEX30, GHDC, CORO1C, HDIP1, MAPDA, BYSL, RNF14, PLK4, NAA50, EIF3B, PDIA4, PRPF38A, CENPH, PABPC1, SMPD1, TCEAL6, ZDHHC18, FLAD1, CCDC125, CYFIP2, DHX16, CENPW, TNFRSF10B, CDCA5, ATP1B1, TNFSF13, MRPL11, TXNIP, TRMT9B, EFNA3, ERG, TIMM44, RRM2, SLC19A1, CGNL1, HMGA1, SEMA3G, NEK2, HOMER3, CHRNA5, GPCPD1, OGA, EIF1AD, NANP, ARPC5L, FBXL3, STMN1, TOMM34, WDR12, MSH6, HSPD1, ANP32B, BTRC, SKA1, CCR6, OSBPL7, DDX39A, RAP2B, PXMP4, MRPL15, MDH2, TNKS, MTBP, TRIM5, CDK1, PTGES2, AHSA1, EIF4E3, B4GALT2, APBB2, UMPS, CDC14B, FHIP2B, BOLA2, EFNA4, GLUD1, CDK16, GPIHBP1, EDC4, DHRS7, IQSEC1, PPA1, NEO1, RNASEL, ANKMY2, HGS, MIIP, DNAJC9, PUS7, MYBBP1A, ARL14EP, POLE, FANCG, NOP16, KIF13B, GLUD2, ILK, TMEM123, CENPU, TCEAL1, NUDT18, STK38, DOCK1, PCDH1, CREBRF, DSN1, CENPK, SEMA3F, RB1CC1, PGPEP1, TBC1D7, SLU7, TCF19, TMBIM4, CYP4B1, ADCY6, NAA10, RNASEH2A, FANCL, AURKB, AP3B1, PIMREG, PIGB, DNTTIP2, ATP8B1, POLD1, RACGAP1, WDR76, SFXN2, KLF2, FBXW11, MAP2K5, ZFYVE16, PLEKHM2, HDGF, MRPL13, RNASEH1, DCUN1D5, SPATA18, AP2M1, HMMR, OTX1, POLR1C, CCT7, MRPS12, RAB6B, VPS36, MSRA, NCAPH, SF3A3, TLR3, DNAJC11, CCNF, MRPL9, LAMP3, DONSON, WDR4, KCNMB3, CAST, RILPL2, CCNE2, GRAMD1C, ESCO2, RIBC2, PLCH1, SPRED2, NCAPG, TUBA1B, VILL, KIAA0825, PSMD14, DNAJC2, TNFRSF10C, CCPG1, MCM2, AZI2, ANKHD1, SCYL1, WDR77, BRI3, KIF2C, HASPIN, MAP7D3, NDFIP1, RMND5B, LNPEP, MTERF3, DTL, ARB2A, XPOT, RRM2B, PARP3, CCDC25, JMJD6, MARVELD2, CDKAL1, SLC35E4, UTP6, KIF15, ACP1, LRP8, PLEKHM1, LAPTM4B, C11orf24, BIN3, PIF1, SLC25A46, TROAP, CCT5, CDC20, FAF1, OS9, SGO2, HSD17B4, CDC123, NOLC1, ITPA, CDC7, MRGBP, FAM161A, MDM2, SET, CP, MSH2, AUP1, HDAC2, CHEK1, EIF2S1, HCCS, FIGNL1, IRAK4, AHCY, ARL3, SETDB2, PJA2, ATP1A2, CENPA, LMNB2, CYP4X1, HYI, KIFC1, CLPB, NHSL1, ATP1B3, PPP2CB, IGFBP4, GINS2, TMSB15A, TBC1D22B, PEDS1, ZDHHC21, HINFP, MTF2, B3GNT5, GRPEL1, YTHDC2, BTF3L4, EIF3E, BAG2, FNDC3A, ROGDI, MED27, MRPS22, POLR1G, FRAT1, MEF2D, CHEK2, TNS2, TMEM201, STRAP, TCFL5, ABLIM3, TM9SF3, GLUL, CHDH, TSEN15, SAP30, CHD7, ATAD3A, BEND5, REEP5, KDM1A, PPFIBP2, TIMM8A, MCM8, STIP1, TFAP4, PLTP, SH3BGRL, RIOX2, PARS2, DTWD2, PDE12, ZNF597, STIL, ALG3, PCBD2, RAPGEF3, BTG2, MMS22L, ESD, DOK7, TAF6, C1orf159, TRABD, PUS1, VRK1, ACTL6A, NLN, RGS12, KIAA1143, DLC1, ANKRA2, SLC7A5, TMPO, CAMTA2, KIF18A, PSMD11, TPX2, MKI67, HMGB3, DRG1, ABRACL, NUP85, PRR11, MELK, RMI2, GPC2, PGAM5, NUP205, MYBL2, GTF3C5, TGS1, PTPRN2, NXPH4, WDR62, YKT6, CNIH2, MARF1, TADA2B, BUB1, CARM1, DVL3, CCDC86, BCL2L12, MRPS17, PNPT1, FANCE, PTGFRN, H2AX

Column: pnas.1714877115.sd05.xlsx-D_Subtype-indep_in_pan-cancer-gene
Caption: 0.8% (166) were identified in two or more additional cancer types (Fig. 2C and **Dataset S5A**)
Genes (96): RCC1, CCT5, SINHCAF, TIMM8A, CCNG1, MCPH1, PDSS1, MRPS28, IRS2, GRPEL1, NCAPG, L3MBTL4, PABPC3, INPP1, MAD2L1, SPATA6L, TNFRSF10C, CCNA2, DKC1, BNIP3L, TRIP13, ASAH1, MDM2, HHAT, APH1B, COMMD7, ANKRA2, EIF4A3, MICAL3, MTARC2, PRDX1, PPP2R2A, UBE2V2, KIF13B, PGPEP1, MRPL13, CHEK2, KCNMB3, AASS, RAN, PCM1, GTPBP4, VAMP2, CYB5D2, HSPD1, CDC20, PARP3, VDAC1, EIF1AD, TNFRSF10B, XPC, NOP14, MRPL15, XPOT, CCT2, STARD3, MSRA, TRMT9B, PPAT, AURKA, RPS27L, MCM10, HES6, MYBL2, ESRRG, NOLC1, SPAG5, HSP90AB1, DDB2, EIF2S2, SEH1L, PABPC1, NCAPH, PAICS, DELE1, CCT6A, BIRC5, FUCA1, BUB1B, RORC, EIF3E, PCBD2, NOP56, GPCPD1, ENTPD4, FKBP4, FHIP1B, BUB1, BYSL, CHCHD4, CGNL1, STIP1, TNS2, EDA2R, BTG2, CDKN1A

Column: pnas.1714877115.sd05.xlsx-D_Subtype-indep_in_pan-cancer-altered_gene
Caption: 0.8% (166) were identified in two or more additional cancer types (Fig. 2C and **Dataset S5A**)
Genes (5): PIK3CA, TP53, ERBB2, PTEN, MYC

Column: pnas.1714877115.sd06.xls-B_TANP_genes-Gene
Caption: tumors relative to normal in five or more cancer types (termed TA for tumor-associated, **Dataset S6A**)
Genes (351): ZBTB7B, MFSD11, TSR3, ZGPAT, IER5L, MBTPS2, ENTPD4, EIF3CL, UBAC2, MED13, HSD17B7, SLC39A6, TMED3, RAB40C, NIPA1, FAM174C, NUDT22, STYXL1, ZNF668, RBAK, ZNF587, OSBP2, ZNF490, DHX32, ZNF205, LOXL2, RNF187, PHLDB3, ANKRD13D, NSMCE1, ASPHD2, COL12A1, NCSTN, ZNF408, MARK4, PARN, RAI1, OTUB2, LMLN, ZNF525, METTL9, CYB561, PTOV1, ZNF281, LYPLA2, GALNT2, ZFTRAF1, PIAS3, ADAMTS7, TULP4, MYO6, FAAP100, CXXC5, REEP6, GGTLC2, MARCHF9, XPR1, B3GALT6, APBA3, ZNF579, AMPD3, PPIL2, TM9SF1, ABL2, ZDHHC24, RETREG2, SKIL, MPV17, MAN1B1, ENTPD7, LRRC41, ZFYVE19, BRWD3, SLC12A8, DPAGT1, LPCAT3, ATP6AP1, CYBC1, GFPT1, ZNF646, SLC33A1, CHPF, PCGF2, RAI14, TMEM33, COL5A2, MMP11, ELMO3, RUNX1, YIPF1, ZNF761, MIOS, COL5A1, MNMIP1, GDF15, USP35, KDELR3, ARRDC1, TTC9, KIF26B, C7orf25, KRT18, RABEP2, FAM234A, RAB25, CHPF2, CEMIP, R3HDM4, SIPA1L3, HEYL, ARHGEF16, LAMP2, LRRC8E, VOPP1, SLC30A7, ZSWIM1, SHROOM2, PGM2L1, UBE2H, KDM5B, INTS4, GLB1, LPGAT1, DPP9, SPINT1, P3H1, NOMO2, NEU1, EDEM3, SDF4, EMC10, ZNF81, SIPA1L2, JUP, DHRSX, H4C8, YIPF3, SLC39A10, C1GALT1C1, MTSS1, TMCC1, FKBP11, RNF213, SLC67A1, FAF2, POMGNT1, RNF208, QPCTL, C1QTNF6, BRAT1, H2AC18, SEMA3F, OXLD1, TMEM184B, VIRMA, ERBB3, ZMYM4, GDI1, DDR1, IRGQ, TMEM87B, PLAU, TNRC18, SULF1, HLCS, SLC35E1, H2BC5, AGRN, CLPTM1, ZNF766, CELSR2, VARS2, ZFP62, MOSPD3, PMEPA1, MINPP1, RNF44, HDAC10, TRPT1, SLC75A1, AP5Z1, G6PC3, ZNF593, ATP6V1C1, ZNF786, TARBP1, ASPHD1, RUSF1, CNKSR1, BICDL1, DHPS, ABHD12, SLC39A11, SERINC2, HEATR6, HDAC8, LMBR1, LRFN3, DOP1B, MGAT2, ENTPD6, YIPF2, F2R, BCL9, H2BC21, MMP14, HSD3B7, ZFPL1, TBL3, NREP, BMF, TANC2, KDELR1, CLSTN1, ZNF282, ENC1, PPM1H, ABCG1, BSG, VCAN, TSPAN17, TAB3, CLSTN3, PYM1, GGPS1, RHBDD2, NOMO1, PLPPR2, RETREG3, CPTP, ZBTB41, ZNF213, PLPP5, RAB3GAP2, FJX1, PGBD2, METTL26, ADIPOR1, ZNF581, SYT7, ALKBH4, DPP7, B4GALT7, SLC1A4, ITGA11, SEZ6L2, TRAPPC14, BMP8A, TXLNA, BGN, RAB3D, NCDN, ZNF746, ZNF526, NDOR1, ZC3H11A, CSNK1A1, CBX4, DNAJC10, CLCN7, LRRC15, XRRA1, TMEM9, ZNF574, FZR1, FNBP1L, CHST15, AP1G2, ZNF628, H2BC18, CREB3L4, ELP2, BPGM, DNASE2, B3GAT3, RALGAPB, ZDHHC5, ACBD3, ZMYND8, EFNA1, CD2BP2, FAM110A, PODNL1, PCDH17, ZDHHC16, MFRP, ZNF513, ZNF174, AP3D1, SRCAP, TMEM134, SLC39A9, RNF40, GRB7, WDR24, CTPS2, ZNF469, CTSB, DNASE1, DECR2, E4F1, RHOT2, ATP13A2, THY1, DAP, UPF1, SPOCK1, SCAF1, EIF2AK3, SLC33A2, CANX, PPP1R16A, SLC66A1, IGSF8, POLM, IGSF3, PRPF6, LINGO1, PGAP6, FAAP20, SDC1, VPS16, TMEM198, MC1R, RNPEP, OSBPL3, ZNF322, SETD1A, ORAI2, METTL27, GREB1, NHSL3, CCDC120, TNFRSF6B, PLXNA3, ZFP41, TP53I13, MBOAT7, ANKIB1, PIP4K2C, LEF1, CHD8, FASTK, RPGRIP1L, TLE3, RHPN1, PIGM, PRR12, EPS8L1, SLC35F6, GALNT1

Column: pnas.1714877115.sd01.xlsx-A_All-breast-alteredGene
Caption: dataset (Bonferroni-corrected P < 0.05, Welch’s t test; Fig. 1A and Fig. S1A and **Dataset S1A**)
Genes (38): FOXA1, RB1, ERBB2, PIWIL1, TBL1XR1, AKT1, SF3B1, TLR4, MAP3K1, CDKN1B, DGKG, MYC, CTCF, PTPRD, FAM47C, PTEN, ATN1, KCNB2, MED23, KMT2C, TBX3, CDH1, KRAS, SRPRA, EGFR, PIK3CA, NCOR1, CDKN2A, BRIP1, MAP2K4, CDK12, USH2A, RUNX1, GATA3, MYB, CBFB, TP53, TPRX1
